Paper: PMC9376450
Source: Rummagene, which extracts columns of genes from supplementary tables. Genes are given as human symbols even where the study used another organism, and not in the table's order.

Column: Table_2.docx-0-ADCY3
Caption: Click here for additional data file
Genes (19): ADORA1, ADORA2A, ATP1A3, ATP1B1, ATP1B3, CAMK4, EDNRA, GNA12, GRIN3A, MAP2K1, NFKB1, PDE4B, PDE4D, PIK3CD, PPP1R12A, PTGER2, RAC2, SUCNR1, VAV1

Column: Table_4.xlsx-Sheet3-E1_3_3_6; Table_3.xlsx-Sheet3-E1_3_3_6
Caption: Click here for additional data file
Genes (212): ABCC4, ACOX1, ACOX3, ADCY1, ADCY10, ADCY2, ADCY3, ADCY4, ADCY5, ADCY6, ADCY7, ADCY8, ADCY9, ADCYAP1, ADCYAP1R1, ADORA1, ADORA2A, ADRB1, ADRB2, AFDN, AKT1, AKT2, AKT3, AMH, ARAP3, ATP1A1, ATP1A2, ATP1A3, ATP1A4, ATP1B1, ATP1B2, ATP1B3, ATP1B4, ATP2A1, ATP2A2, ATP2A3, ATP2B1, ATP2B2, ATP2B3, ATP2B4, BAD, BDNF, BRAF, CACNA1C, CACNA1D, CACNA1F, CACNA1S, CALM1, CALM2, CALM3, CAMK2A, CAMK2B, CAMK2D, CAMK2G, CAMK4, CFTR, CGA, CHRM1, CHRM2, CNGA1, CNGA2, CNGA3, CNGA4, CNGB1, CNGB3, CREB1, CREB3, CREB3L1, CREB3L2, CREB3L3, CREB5, CREBBP, DRD1, DRD2, DRD5, EDN1, EDN2, EDN3, EDNRA, EP300, F2R, FFAR2, FOS, FSHB, FSHR, FXYD1, FXYD2, GABBR1, GABBR2, GCG, GHRL, GHSR, GIP, GIPR, GLI1, GLI3, GLP1R, GNAI1, GNAI2, GNAI3, GNAS, GPR119, GRIA1, GRIA2, GRIA3, GRIA4, GRIN1, GRIN2A, GRIN2B, GRIN2C, GRIN2D, GRIN3A, GRIN3B, HCAR1, HCAR2, HCAR3, HCN2, HCN4, HHIP, HTR1A, HTR1B, HTR1D, HTR1E, HTR1F, HTR4, HTR6, JUN, KYAT3, LHB, LHCGR, LIPE, MAP2K1, MAP2K2, MAPK1, MAPK10, MAPK3, MAPK8, MAPK9, MC2R, MYL9, NFATC1, NFKB1, NFKBIA, NPPA, NPR1, NPY, NPY1R, ORAI1, OXT, OXTR, PAK1, PDE10A, PDE3A, PDE3B, PDE4A, PDE4B, PDE4C, PDE4D, PIK3CA, PIK3CB, PIK3CD, PIK3R1, PIK3R2, PIK3R3, PLCE1, PLD1, PLD2, PLN, POMC, PPARA, PPP1CA, PPP1CB, PPP1CC, PPP1R12A, PPP1R1B, PRKACA, PRKACB, PRKACG, PTCH1, PTGER2, PTGER3, RAC1, RAC2, RAC3, RAF1, RAP1A, RAP1B, RAPGEF3, RAPGEF4, RELA, RHOA, ROCK1, ROCK2, RRAS, RRAS2, RYR2, SLC9A1, SOX9, SST, SSTR1, SSTR2, SSTR5, SUCNR1, TIAM1, TNNI3, TSHB, TSHR, VAV1, VAV2, VAV3, VIP, VIPR2

Column: fonc-12-904969.nxml--Cell_type
Caption: in LUAD. Particularly, PDE4B is closely related to the markers of most immune cells (**Table 1**)  Correlation analysis between CREB1 and PDE4B and relate markers of immune cellsPearsonB cellMS4A1CD8+ T CellCD8BTh1ICOSSTAT1Th2STAT6Th17STAT3TregCCR8STAT5BMacrophageCD84MS4A4ACD163MonocyteC3AR1CSF1RNKNCR1FPR1SIGLEC5FCGR3BDCCD209
Genes (19): C3AR1, CCR8, CD163, CD209, CD84, CD8B, CSF1R, DCX, FCGR3B, FPR1, ICOS, MS4A1, MS4A4A, NCR1, SIGLEC5, STAT1, STAT3, STAT5B, STAT6

Column: Table_3.xlsx-Sheet1-Correlated_Gene_1
Caption: Click here for additional data file
Genes (1888): ABCA1, ABCB6, ABCD2, ABHD14A, ABI3, ACAD10, ACADS, ACADVL, ACAP1, ACAP2, ACER3, ACP5, ACTB, ACTBL2, ACTR2, ACTR3, ADA2, ADAM12, ADAM19, ADAM8, ADAMDEC1, ADAMTS12, ADAMTS2, ADAMTSL4, ADAP2, ADCY3, ADGRA3, ADGRE1, ADGRE2, ADGRE5, ADGRF1, ADGRF4, ADGRG1, ADGRG5, ADGRV1, ADI1, ADORA1, ADORA2A, ADORA3, AFAP1L2, AGA, AGAP2, AGR2, AGTPBP1, AHNAK, AIF1, AIFM1, AIM2, AKAP5, AKNA, ALDH1A3, ALDH3A1, ALDH3A2, ALDH4A1, ALG12, ALOX5, ALOX5AP, AMBP, AMN, AMPD3, ANAPC15, ANAPC16, ANKIB1, ANKRD13A, ANKRD44, ANLN, ANO6, ANTXR2, ANXA1, AOAH, AP1S2, APBB1IP, APOBEC3A, APOBEC3C, APOBEC3D, APOBEC3G, APOBEC3H, APOBR, APOC1, APOC2, APOE, APOL1, APOL2, APOL3, APOL4, APOL6, APOM, AQP7, AQP9, ARAP2, AREG, ARF1, ARF6, ARHGAP10, ARHGAP15, ARHGAP18, ARHGAP20, ARHGAP25, ARHGAP30, ARHGAP45, ARHGAP8, ARHGAP9, ARHGEF19, ARHGEF3, ARHGEF6, ARID5A, ARL10, ARL11, ARL6IP5, ARPC2, ARRDC5, ARSB, ARSI, ART3, ASAP1, ASB2, ASGR2, ASPHD2, ASPSCR1, ATF7IP, ATG7, ATP10A, ATP10D, ATP11C, ATP1A3, ATP1B1, ATP1B3, ATP2C1, ATP2C2, ATP5IF1, ATP5MC2, ATP6V0D2, ATP6V1B1, ATP6V1B2, ATP6V1C2, ATP8B3, ATP8B4, ATRAID, AVL9, AXL, B2M, BACH1, BAG1, BATF2, BATF3, BBIP1, BBX, BCAP29, BCAS1, BCAT2, BCDIN3D, BCL10, BCL11B, BCL2A1, BDH1, BEND4, BEND6, BEST1, BFSP1, BGLAP, BHLHE41, BICD1, BICD2, BICDL2, BICRA, BIN2, BIRC2, BIRC3, BLID, BMAL2, BMP2K, BNIP2, BORCS7, BRCA2, BRIP1, BSCL2, BTK, BTLA, BTN2A2, BTN3A1, BTN3A2, BTN3A3, C1QA, C1QB, C1QC, C1R, C2CD4D, C3AR1, C5AR1, CA8, CABLES1, CABYR, CACFD1, CACNA2D4, CADM4, CALHM2, CALHM6, CALML4, CALU, CAMK4, CAMKMT, CAP1, CAPG, CAPN5, CAPZA1, CARD16, CARD8, CARD9, CASKIN1, CASP1, CASP10, CASP4, CASP5, CASS4, CAST, CASTOR1, CATSPER1, CAVIN1, CBL, CBR1, CCBE1, CCDC12, CCDC141, CCDC149, CCDC183, CCDC24, CCDC71L, CCDC80, CCDC88A, CCDC90B, CCL1, CCL11, CCL13, CCL18, CCL19, CCL2, CCL23, CCL25, CCL26, CCL3, CCL3L1, CCL4, CCL4L1, CCL5, CCL7, CCL8, CCM2, CCN4, CCND2, CCR1, CCR2, CCR4, CCR5, CCR6, CCR7, CCR8, CCRL2, CCS, CCSAP, CD101, CD109, CD14, CD163, CD163L1, CD180, CD1D, CD2, CD200R1, CD209, CD226, CD244, CD247, CD27, CD28, CD300A, CD300C, CD300E, CD300LF, CD33, CD37, CD3D, CD3E, CD3G, CD4, CD40, CD44, CD48, CD5, CD52, CD53, CD6, CD68, CD69, CD7, CD70, CD72, CD74, CD80, CD83, CD84, CD86, CD8A, CD8B, CD96, CDCP1, CDH3, CDK17, CDK2AP2, CEACAM21, CEACAM4, CENPI, CENPS, CEP120, CEP128, CEP135, CEP57L1, CEP85L, CERS2, CERS4, CFAP298, CFL2, CFLAR, CGAS, CH25H, CHADL, CHD1, CHI3L1, CHKA, CHRNA6, CHST11, CHST3, CIITA, CILP, CIP2A, CIT, CKAP2L, CLCNKA, CLDN7, CLEC10A, CLEC12A, CLEC12B, CLEC2B, CLEC2D, CLEC4A, CLEC4C, CLEC4D, CLEC4E, CLEC5A, CLEC6A, CLEC7A, CLIC4, CLMP, CLN3, CLSPN, CLUH, CMKLR1, CMPK2, CMTM1, CMTM3, CNN3, CNNM3, CNTLN, COA3, COA5, COG7, COL6A1, COL6A2, COL6A3, COLGALT1, COQ7, COQ8A, COQ9, CORO1A, CORO1C, COTL1, COX20, CPED1, CPVL, CR1, CRACR2B, CREB3L4, CRLF2, CRLF3, CRTAM, CRYBB1, CRYBG1, CSF1, CSF1R, CSF2, CSF2RA, CSF2RB, CSGALNACT2, CSK, CST6, CST7, CSTA, CTDSP1, CTLA4, CTNNAL1, CTSB, CTSC, CTSL, CTSS, CTSW, CUTA, CX3CL1, CXCL10, CXCL11, CXCL13, CXCL9, CXCR3, CXCR4, CXCR5, CXCR6, CYB5D2, CYBB, CYLD, CYP1B1, CYP4F22, CYRIA, CYSLTR1, CYSLTR2, CYTH4, CYTIP, DAB2, DACT2, DAPP1, DCANP1, DCBLD2, DCK, DCLRE1B, DCSTAMP, DCXR, DDIAS, DDO, DDR2, DDRGK1, DDT, DDX60, DDX60L, DEF6, DEGS2, DENND4C, DENND5A, DGAT1, DGKH, DHRS13, DHRS7B, DHRS9, DIAPH1, DIS3L2, DMBX1, DMXL2, DNAJA1, DNAJB14, DNAJC13, DNAJC5B, DNAJC6, DNMT1, DOCK10, DOCK11, DOCK2, DOCK4, DOCK8, DOK2, DOK3, DPEP2, DPF3, DPM3, DPYD, DRC4, DRC8, DSE, DST, DTX3L, DUSP2, DUSP5, DXO, DYRK1B, DYSF, EBI3, EBPL, ECH1, ECHS1, ECI1, EDNRA, EFHD2, EFNA1, EGR2, EGR3, EHD1, EHD4, EIF2AK2, ELAPOR1, ELF4, ELK3, ELL, ELL3, ELOVL6, EMC10, EMILIN2, EMP1, EMP3, ENO3, ENSA, ENTHD1, EOMES, EPB41L2, EPB41L3, EPCAM, EPHB2, EPSTI1, ERAP1, ERBB3, ERCC6L2, EREG, ERGIC3, ERICH5, ERLN, ERO1A, ERO1B, ERP29, ESR1, ESRP2, ESYT1, ETS1, ETV7, EVI2A, EVI2B, EVPLL, EYS, F13A1, FAAH, FAAH2, FAM111B, FAM117B, FAM124A, FAM174B, FAM241B, FAM3B, FAM3C, FAM78A, FAP, FAR2, FAS, FASLG, FASTKD5, FAT2, FBXL13, FBXO16, FBXO25, FBXO32, FBXW4, FCAR, FCER1G, FCGR1A, FCGR2A, FCGR2B, FCGR2C, FCGR3A, FCMR, FCN1, FCRL3, FCRL6, FCRLB, FCSK, FER, FERMT3, FEZ2, FGD2, FGD3, FGFBP1, FGFR1OP2, FGL2, FGR, FHOD3, FIZ1, FKBP15, FKBP2, FLI1, FLNA, FLT3, FLT3LG, FLVCR2, FMNL1, FMNL3, FMO1, FN1, FN3K, FNBP1, FOLR2, FOSL1, FOSL2, FOXA2, FOXN2, FOXP3, FPR1, FPR2, FPR3, FRAT1, FRAT2, FREM2, FRMD5, FRMD6, FRS3, FRYL, FSD1, FURIN, FUT7, FXYD3, FXYD4, FYB1, FYN, FZD3, FZD5, G0S2, G6PC3, GAB3, GADD45A, GAL3ST1, GAL3ST4, GALE, GAPT, GARIN5A, GAS2L3, GAS7, GATA3, GBE1, GBP1, GBP2, GBP3, GBP4, GBP5, GBP6, GBP7, GCAT, GDF15, GEMIN8, GFI1, GFPT2, GGT6, GGTA1, GIMAP1, GIMAP2, GIMAP4, GIMAP5, GIMAP6, GIMAP7, GIMAP8, GIT2, GJB1, GJD3, GKAP1, GLIPR1, GLIPR2, GLRX, GLS, GLTPD2, GM2A, GMFG, GMIP, GNA12, GNA13, GNA15, GNAI2, GNB4, GNG2, GNGT2, GNLY, GPATCH11, GPATCH2L, GPC6, GPNMB, GPR132, GPR137B, GPR141, GPR155, GPR160, GPR171, GPR174, GPR176, GPR18, GPR183, GPR34, GPR65, GPR68, GPR82, GPR84, GPR87, GPRC5C, GPRIN1, GPRIN3, GPS2, GPT2, GPX2, GRAMD2A, GRAMD4, GRAP2, GRB2, GREB1L, GREM1, GRHL2, GRIN3A, GRIP2, GRTP1, GSDME, GSG1, GSTA1, GSTP1, GTPBP6, GTSF1L, GYG2, GYPC, GZMA, GZMB, GZMH, GZMK, GZMM, H3-3A, HACD4, HAGH, HAMP, HAPLN3, HAS2, HAUS6, HAVCR2, HBEGF, HCK, HCLS1, HCST, HDAC9, HDDC3, HDX, HERC3, HERC5, HERC6, HFE, HIBCH, HID1, HIF1A, HIVEP2, HIVEP3, HK2, HK3, HLA-A, HLA-B, HLA-C, HLA-DMB, HLA-DOA, HLA-DPA1, HLA-DPB1, HLA-DQA1, HLA-DQA2, HLA-DQB1, HLA-DRA, HLA-DRB1, HLA-DRB5, HLA-E, HLA-F, HLA-G, HMGCS2, HMOX1, HPN, HPS3, HPS5, HRH1, HRH2, HS3ST3A1, HS3ST3B1, HS6ST1, HSD11B1, HSD11B2, HSD17B7, HSF5, HSPA6, HTR7, HTRA4, HVCN1, HYCC1, HYKK, HYPK, ICA1, ICAM1, ICAM3, ICOS, IDO1, IDS, IFFO1, IFI16, IFI30, IFI35, IFI44, IFI44L, IFIH1, IFIT1, IFIT2, IFIT3, IFIT5, IFNAR2, IFNG, IFT140, IGDCC4, IGFBP2, IGFLR1, IGSF6, IKBKE, IKZF1, IKZF3, IL10, IL10RA, IL12RB1, IL12RB2, IL15, IL15RA, IL16, IL17RE, IL18BP, IL18R1, IL18RAP, IL1A, IL1B, IL1RN, IL21, IL21R, IL22RA2, IL27, IL27RA, IL2RA, IL2RB, IL2RG, IL32, IL3RA, IL4I1, IL6, IL7, IL7R, IL9R, IMP3, IMPA2, INHA, INPP5D, INSYN2B, IRAG2, IRF1, IRF2BP1, IRF2BP2, IRF4, IRF5, IRF8, IRS2, IRX3, ITGA2, ITGA3, ITGA4, ITGA5, ITGAL, ITGAM, ITGAV, ITGAX, ITGB2, ITGB3, ITGB7, ITK, ITPRIPL1, IYD, JADE2, JAK1, JAK2, JAK3, JAKMIP1, JAML, JCAD, JMJD8, KAT2B, KBTBD8, KCNA3, KCNAB2, KCNJ10, KCNJ11, KCNJ5, KCNK13, KCNMA1, KCNQ1, KCNQ5, KCTD12, KCTD5, KDF1, KIAA1549, KIF2A, KIR2DL3, KIR2DL4, KIR3DL2, KIRREL1, KLC4, KLF10, KLF12, KLF15, KLF17, KLF5, KLF6, KLHDC7B, KLHDC9, KLHL18, KLHL5, KLHL6, KLRB1, KLRC1, KLRC2, KLRC3, KLRC4, KLRD1, KLRK1, KMO, KRTCAP2, KRTCAP3, L1CAM, LACTB, LAG3, LAIR1, LAMC2, LAMTOR5, LAP3, LAPTM5, LARGE1, LARGE2, LAT, LAT2, LAX1, LCK, LCN12, LCP1, LCP2, LDHD, LEPROT, LGALS1, LGSN, LHFPL2, LHX1, LILRA1, LILRA3, LILRA4, LILRA5, LILRA6, LILRB1, LILRB2, LILRB3, LILRB4, LILRB5, LIMK1, LIMS1, LIPA, LIPT2, LLGL2, LNPEP, LOX, LOXL3, LPAR5, LPXN, LRRC25, LRRC75B, LRRC8C, LRRK1, LSP1, LST1, LTA, LUZP1, LY75, LY86, LY9, LYN, LYPD5, LYSMD1, LYST, LYZ, LZTS3, MAF, MAFB, MAGIX, MAMLD1, MAN1A1, MAN2A1, MAP1LC3C, MAP2K1, MAP3K14, MAP3K2, MAP4, MAP4K1, MAP7D1, MAP7D3, MAPKAPK3, MARCO, MARK1, MATK, MAX, MAZ, MB21D2, MBOAT2, MBP, MBTPS1, MCAT, MCEE, MCF2L, MCHR1, MCM5, MCM6, MCOLN2, MCTP1, MCUB, MCUR1, MDFIC, ME2, MED11, MED9, MEF2C, MEFV, MELTF, MESP1, MET, METTL25B, MFNG, MFSD1, MFSD12, MICB, MICU1, MIEN1, MILR1, MIMS2, MIS18BP1, MITF, MLKL, MLPH, MLYCD, MMAB, MMD, MMP12, MMP14, MMP15, MMP25, MMP9, MNDA, MOB1A, MOB3A, MOB3B, MORC3, MOSPD2, MPDU1, MPEG1, MPO, MPP1, MPST, MPV17, MRC1, MRPL23, MRPL43, MRPL57, MRPS18A, MRPS18B, MRPS26, MS4A14, MS4A4A, MS4A6A, MS4A7, MSC, MSN, MSR1, MT1H, MT2A, MTA3, MTCL3, MTFR1L, MTUS1, MX1, MXD1, MXRA7, MYBL1, MYBPC2, MYBPH, MYD88, MYH14, MYH15, MYO1F, MYO1G, MYO3B, MYO5A, MYO7A, MYO9B, NAA38, NAA60, NAAA, NABP1, NACC2, NAGK, NAIP, NAV3, NAXD, NAXE, NBN, NCEH1, NCF1, NCF2, NCF4, NCK1, NCKAP1L, NCR1, NCR3, NCS1, NDUFA10, NDUFB11, NDUFS5, NDUFV2, NECAB3, NECAP2, NEDD4, NEDD4L, NEK8, NELFCD, NETO1, NEU2, NEXN, NFAM1, NFATC2, NFKB1, NFKBIE, NFYC, NGRN, NIN, NIPAL4, NKG7, NLRC3, NLRC4, NLRC5, NLRP3, NMB, NME8, NMI, NOD2, NOSTRIN, NOTCH2, NPC1, NPL, NR2F6, NRIP1, NRP1, NRP2, NRROS, NT5C, NT5E, NTAN1, NTHL1, NTRK1, NUB1, NUP205, NUP62, NXPE3, OARD1, OAS2, OAS3, OASL, OBSL1, ODR4, OGFRL1, OLR1, OPLAH, OPTN, OR4C6, OSBP2, OSBPL11, OSBPL2, OSBPL3, OSBPL8, OSBPL9, OSCAR, OSGIN2, OSM, OSMR, OSTM1, OTUD4, OVGP1, OVOL2, P2RX7, P2RY1, P2RY10, P2RY12, P2RY13, P2RY14, P2RY6, PACSIN3, PAG1, PAH, PAK2, PALLD, PALM2AKAP2, PAQR3, PARN, PARP12, PARP14, PARP15, PARP9, PARVB, PARVG, PATL1, PATL2, PATZ1, PBLD, PBXIP1, PCBD1, PCDH7, PCED1B, PCNX1, PCYT1A, PDCD1, PDCD1LG2, PDE4B, PDE4D, PDE6G, PDE8A, PDIA3, PDK3, PDLIM4, PDPN, PDZD7, PEA15, PEAK3, PEBP1, PELP1, PEMT, PER2, PEX11A, PFKFB3, PFKFB4, PGAM1, PGAM4, PGAP2, PGAP3, PGK1, PGM2, PHEX, PHF19, PHLDB2, PHOX2B, PI4K2A, PICALM, PICK1, PIGM, PIGP, PIK3AP1, PIK3CD, PIK3CG, PIK3R5, PIK3R6, PILRA, PIM1, PIM2, PIM3, PIP4K2A, PIR, PLA2G10, PLA2G15, PLA2G2D, PLA2G4C, PLA2G7, PLAAT4, PLAU, PLAUR, PLB1, PLCL2, PLCXD2, PLEK, PLEKHA2, PLEKHO1, PLEKHO2, PLGRKT, PLIN2, PLIN3, PLPP5, PLS3, PLSCR1, PLXDC2, PLXNA1, PLXNC1, PMAIP1, PMF1, PML, PMP22, PNKD, PNPLA6, POLK, POLR1D, POLR3H, POT1, POU2F2, POU3F1, PPARGC1A, PPARGC1B, PPFIBP1, PPIB, PPIP5K2, PPP1R11, PPP1R12A, PPP1R16B, PPP1R18, PPP1R3B, PPP2R2B, PRAM1, PRDM1, PRDM8, PRDX5, PREX1, PRF1, PRKAB1, PRKCB, PRKCH, PRKD3, PRMT7, PRMT8, PRNP, PROX2, PRPF40B, PRR11, PRR15L, PRR16, PRR5-ARHGAP8, PRRG2, PRUNE1, PRXL2C, PSAP, PSIP1, PSMB10, PSMB8, PSMB9, PSME1, PSME2, PSTPIP1, PSTPIP2, PTAFR, PTCRA, PTGDR, PTGER2, PTGER4, PTGS1, PTOV1, PTPN1, PTPN12, PTPN22, PTPN7, PTPRC, PTPRCAP, PTPRO, PTRHD1, PTX3, PVRIG, PWWP2B, PXK, PYCR2, PYHIN1, QKI, RAB17, RAB25, RAB26, RAB30, RAB31, RAB32, RAB33A, RAB39A, RAB3IP, RAB40B, RAB40C, RAB42, RAB4A, RAB8B, RAC2, RADX, RALB, RALGPS2, RANBP6, RANGRF, RAP1GAP, RAP1GDS1, RAP2A, RAP2B, RAP2C, RAPGEF6, RASA1, RASA2, RASA3, RASAL2, RASAL3, RASGEF1B, RASGRP3, RASGRP4, RASSF2, RASSF4, RASSF7, RASSF8, RBBP8NL, RBL1, RBM4, RC3H2, RCOR3, RCSD1, RECQL, RELB, RELL1, RELT, RESF1, RGL4, RGS1, RGS10, RGS18, RGS19, RGS20, RHBDD3, RHBDF2, RHEBL1, RHOF, RHOG, RHOH, RIC1, RIGI, RIN3, RIPK2, RNASE2, RNASE6, RNF149, RNF167, RNF187, RNF19A, RNF213, RNF5, ROR1, RPAIN, RPH3AL, RPP21, RRAGC, RSAD2, RTN1, RTP4, RTP5, RUBCN, RUBCNL, RUNX3, S100A3, S100A8, S100B, S100P, SAA1, SAA2, SACK1E, SAMD13, SAMD3, SAMD4A, SAMD8, SAMD9, SAMD9L, SAMHD1, SAMSN1, SASH3, SAXO5, SBK1, SCIMP, SCLT1, SCML4, SCNN1A, SDC3, SDCBP, SDF2, SDF2L1, SEC23A, SECTM1, SELENBP1, SELL, SELPLG, SEMA3A, SEMA3C, SEMA7A, SEPHS2, SEPTIN1, SEPTIN11, SEPTIN6, SEPTIN7, SERF2, SERPINB8, SERPINB9, SERPING1, SERTAD2, SETD4, SETD6, SETMAR, SETX, SFMBT2, SFT2D3, SFXN3, SGSM1, SGSM3, SGTB, SH2B3, SH2D1A, SH2D1B, SH2D2A, SH2D6, SH3BGRL2, SH3BGRL3, SH3BP1, SH3KBP1, SH3RF2, SHCBP1, SHISAL2A, SHOC1, SIGIRR, SIGLEC1, SIGLEC10, SIGLEC11, SIGLEC12, SIGLEC14, SIGLEC15, SIGLEC5, SIGLEC6, SIGLEC7, SIGLEC8, SIGLEC9, SIRPA, SIRPB1, SIRPB2, SIRPD, SIRPG, SIRT4, SIRT5, SIT1, SKAP2, SLA, SLA2, SLAMF1, SLAMF6, SLAMF7, SLAMF8, SLC12A3, SLC15A3, SLC16A1, SLC16A3, SLC16A6, SLC1A3, SLC20A1, SLC22A23, SLC22A4, SLC24A4, SLC25A11, SLC25A4, SLC25A40, SLC25A46, SLC25A53, SLC25A6, SLC28A3, SLC2A14, SLC2A3, SLC2A5, SLC2A6, SLC2A9, SLC31A1, SLC31A2, SLC36A1, SLC37A2, SLC39A7, SLC41A3, SLC44A3, SLC44A4, SLC45A4, SLC48A1, SLC4A1AP, SLC4A7, SLC6A12, SLC71A2, SLC75A1, SLC7A2, SLC7A7, SLC8A1, SLC9A6, SLC9A7, SLC9A9, SLCO2B1, SLF1, SLFN11, SLFN12, SLFN12L, SLFN5, SMC2, SMCO2, SMDT1, SMIM11, SMIM26, SMIM3, SMPDL3B, SMTNL1, SMUG1, SMURF2, SNAI1, SNRNP35, SNX10, SNX20, SNX22, SNX29, SNX6, SOCS1, SOD2, SORBS2, SOWAHD, SP100, SP110, SP140, SPAG7, SPATC1, SPATS2L, SPHK1, SPI1, SPIRE2, SPN, SPOCD1, SPOCK2, SPRED1, SPRYD4, SPSB2, SPTA1, SPTB, SRGAP2, SRGN, SRP14, SRP9, SRPX2, SSH1, SSPN, SSR2, SSTR3, ST3GAL2, ST6GALNAC1, ST6GALNAC5, ST8SIA1, ST8SIA4, STAB1, STAC, STAC3, STAMBPL1, STAP1, STARD10, STARD8, STAT1, STAT4, STAT5A, STEAP1, STK10, STK17A, STK4, STRN, STX11, STX1B, SUCNR1, SUOX, SUSD3, SYK, SYNE3, SYNJ1, SYT11, SYT12, TACC2, TAGAP, TALDO1, TAOK3, TAP1, TAP2, TARP, TBC1D10C, TBC1D2B, TBC1D4, TBC1D8, TBX21, TCAF2, TCF19, TCL1A, TDO2, TDRD7, TDRP, TEAD1, TENM3, TENT2, TESC, TESPA1, TFCP2L1, TFEC, TFRC, TGFB1, TGFBI, TGM2, TGM4, TGM5, THEM6, THEMIS, THEMIS2, TIAM1, TICAM2, TIFA, TIFAB, TIGIT, TIMP2, TIPARP, TIPE2, TJP3, TLDC2, TLN1, TLR1, TLR10, TLR2, TLR4, TLR6, TLR7, TLR8, TM2D3, TM4SF19, TM6SF1, TM7SF2, TMC8, TMED3, TMED6, TMED7-TICAM2, TMEM106A, TMEM109, TMEM121B, TMEM125, TMEM131L, TMEM140, TMEM141, TMEM150B, TMEM156, TMEM183A, TMEM200A, TMEM205, TMEM229B, TMEM236, TMEM254, TMEM255A, TMEM256, TMEM26, TMEM273, TMEM38B, TMEM41B, TMEM51, TMEM52B, TMEM59L, TMEM80, TMEM81, TMEM86A, TMEM9, TMIGD2, TMOD2, TNC, TNF, TNFAIP2, TNFAIP3, TNFAIP6, TNFAIP8, TNFRSF1B, TNFRSF8, TNFRSF9, TNFSF10, TNFSF13B, TNFSF4, TNFSF8, TNIK, TNIP1, TNIP3, TNK1, TNNT1, TNS3, TOB1, TOMM6, TOX2, TPK1, TPM4, TRAF1, TRAF3, TRAF3IP3, TRANK1, TRAT1, TREM2, TREML2, TRIM14, TRIM21, TRIM22, TRIM34, TRIM36, TRIM69, TRPA1, TRPM5, TRPS1, TRPV2, TSC22D2, TSHZ3, TSPAN32, TSPAN5, TST, TSTD1, TTC24, TTC39A, TTL, TUBB6, TUFM, TUT7, TVP23C, TXK, TXNRD2, TYMP, TYROBP, TYSND1, UBA6, UBA7, UBASH3A, UBASH3B, UBD, UBE2E2, UBE2L6, UFC1, UGCG, UHRF2, UNC13D, UPP1, UQCC2, USP15, USP25, UTS2, VAPA, VAV1, VAX2, VCAM1, VCL, VDR, VIM, VNN2, VOPP1, VPS52, VRK2, VSIG1, VSIG4, VSIR, WARS1, WAS, WDFY1, WDHD1, WDR44, WDR72, WDR76, WIPF1, WNT4, WT1, XAF1, XCL2, XIRP1, XRN1, ZAP70, ZBED2, ZBP1, ZBTB32, ZBTB42, ZC2HC1C, ZDHHC16, ZEB2, ZFP36L1, ZFYVE26, ZNF100, ZNF101, ZNF219, ZNF267, ZNF426, ZNF428, ZNF430, ZNF444, ZNF446, ZNF517, ZNF530, ZNF683, ZNF699, ZNF74, ZNF76, ZNF80, ZNF804A, ZNF831, ZNFX1, ZSCAN16, ZSCAN2, ZSWIM6, ZSWIM7, ZYX

Column: Table_3.xlsx-Sheet3-Unnamed_1
Caption: Click here for additional data file
Genes (118): ABCC4, ADCY1, ADCY10, ADCY2, ADCY3, ADCY4, ADCY5, ADCY6, ADCY7, ADCY8, ADCY9, ADORA1, ADRB1, ADRB2, AKT1, AMH, ARAP3, ATP2A1, ATP2A2, BAD, BDNF, BRAF, CAMK2B, CAMK4, CGA, CHRM1, CHRM2, CNGA1, CNGA2, CNGA3, CNGA4, CNGB1, CNGB3, CREB1, CREB3, DRD1, DRD2, DRD5, EDN1, EDN2, EDN3, EDNRA, FOS, FSHB, FSHR, GCG, GHRL, GHSR, GIP, GIPR, GLI1, GLI3, GLP1R, GNAS, GPR119, GRIA1, GRIA2, GRIA3, GRIA4, GRIN1, GRIN2A, GRIN2B, GRIN2C, GRIN2D, GRIN3A, GRIN3B, HCN2, HCN4, HHIP, HTR4, HTR6, JUN, LHB, LHCGR, MAPK8, MC2R, MYL9, NFKB1, NFKBIA, NPPA, NPY, NPY1R, ORAI1, OXT, OXTR, PAK1, PDE3A, PDE3B, PDE4A, PLN, POMC, PTCH1, PTGER2, PTGER3, RAC1, RAC2, RAC3, RAF1, RAP1A, RAP1B, RELA, RHOA, ROCK1, ROCK2, RRAS, RYR2, SOX9, SST, SSTR1, SSTR2, SSTR5, TIAM1, TNNI3, TSHB, TSHR, VAV1, VIP, VIPR2

Column: Table_3.xlsx-Sheet3-EDNRA
Caption: Click here for additional data file
Genes (20): ADCY3, ADORA1, ADORA2A, ATP1A3, ATP1B1, ATP1B3, CAMK4, GNAI2, GRIN3A, MAP2K1, NFKB1, PDE4B, PDE4D, PIK3CD, PPP1R12A, PTGER2, RAC2, SUCNR1, TIAM1, VAV1

Column: Table_3.xlsx-Sheet3-Unnamed_15
Caption: Click here for additional data file
Genes (20): ADCY3, ADORA1, ADORA2A, ATP1A3, ATP1B1, ATP1B3, CAMK4, EDNRA, GNA12, GRIN3A, MAP2K1, NFKB1, PDE4B, PDE4D, PIK3CD, PPP1R12A, PTGER2, RAC2, SUCNR1, VAV1
